Paper: PMC12004552
Gene lists read by software from the paper's tables and supplementary files (Rummagene). Names were converted to human gene symbols, whatever the organism studied; row order is not kept.

Column: 12885_2025_14016_MOESM1_ESM.docx-0-Gene
Genes (9): KIT, AKT1, PIK3CA, NRAS, EGFR, BRAF, PDGFRA, KRAS, CTNNB1

Column: 12885_2025_14016_MOESM1_ESM.docx-1-Gene
Genes (6): ERBB2, MYCN, MET, MYC, FGFR3, EGFR
